Paper: PMC4670239
Gene lists read by software from the paper's tables and supplementary files (Rummagene). Names were converted to human gene symbols, whatever the organism studied; row order is not kept.

Column: v1.xml-Table_1-GWAS_gene
Genes (13): ABCA7 BIN1 CASS4 CD33 CLU CR1 EPHA1 INPP5D MEF2C PICALM PTK2B TREM1 TREM2
